Gene lists read by software from the paper's tables and supplementary files (Rummagene). Names were converted to human gene symbols, whatever the organism studied; row order is not kept.

Genes (7): TGFB1 IL18 UBC CXCL8 VEGFA PDGFB IL10
Column: DataSheet_1.docx-0-Gene
Caption: Additional details are provided in the **Online Supplement**  Click here for additional data file

Paper: PMC8385772
